Paper: PMC7649340 (part 2 of 2)
Gene lists read by software from the paper's tables and supplementary files (Rummagene). Names were converted to human gene symbols, whatever the organism studied; row order is not kept.

Column: mmc2.xlsx-Supp_Table_4-Unnamed_11
Caption: Appendix A
Genes (410): PLCB3, HSPH1, SMYD3, CCDC33, RTP2, TTC29, PRKAA2, DOP1B, CCDC124, DCTN2, TRAF7, ZNF267, CYRIA, F2RL3, PLGRKT, TUBB3, OLFM2, FOXF2, ERCC5, CALHM3, TTF1, MMP15, PADI6, PHLDA2, SLC15A1, FAM53A, SLC7A14, ALKBH7, GGT7, CD72, ZC3H4, MACF1, EPHA1, PHGDH, LGR4, SDK1, STK32B, IBA57, CPLX2, FRMD4A, CALHM1, DUSP5, SLC35E1, SLFN12L, RHO, PIP5K1C, CARM1, SH3PXD2A, KCNG2, MAPKAPK3, C7, PRKCA, STX6, TAF8, RAB11FIP4, SMPD3, ADGRA1, PDE12, MAP3K13, RCN3, SLC25A24, TSPAN5, PSORS1C1, PBX2, COL27A1, CBY2, MKRN3, VPS37B, RBP5, FOXK1, ISG15, ALX4, BCL9, OPCML, FERD3L, PAX5, SGCZ, KLHL29, PTPRR, VPS53, SLC6A19, COL9A2, AOAH, CILP, NOTCH4, SFMBT2, KLHL22, LRP3, CRB2, SGCB, KSR1, PSMD9, DNAJB6, RADIL, MAU2, ICMT, WFDC1, MEAF6, PA2G4, PCDHB7, LMF1, JARID2, DEFB136, NGF, LDLRAD1, VEGFC, ERCC6, ALK, TSHZ3, GFM1, DLK1, MUC6, RHOJ, YPEL1, GAK, GLIPR1, ALKAL1, PLEKHM2, PRDM5, CPA1, LRPAP1, GATA6, PHACTR1, ELK3, NEMF, ARHGAP45, GJB4, TCF7L1, SPEG, ADAP1, SLC25A26, OXGR1, AP3B1, FOXE3, EBF3, IGFBP2, PRKCE, ZNF394, DHX34, PRAG1, PACSIN3, ARL6IP1, QTGAL, SDHB, MAST3, OR6B3, KNDC1, EIF4EBP2, DIP2C, ZNF496, PCDHB3, HK2, PUM3, LUZP2, SLC11A2, DLGAP2, ZNF584, LRP1, HIVEP2, SFRP1, SCN4A, NEMP2, ATP10A, SPIRE2, RASA3, IQGAP2, PLEKHH3, GRK1, RBMS2, ATP6V1B2, HS3ST1, EPHB1, SLC12A7, PLEKHA2, AAMDC, PHAX, PRPSAP1, OGFR, DIO3, HES1, FOXB1, TNFRSF1B, RGS20, ARHGDIA, NMU, EEF1G, DPCD, IDE, INTS1, RIMBP2, TSLIG3A, SYNGAP1, SBNO2, AQP1, CDH4, CIBAR2, TENM4, STK40, ZP2, MBL2, WWOX, ATF7IP, INPP5A, EXTL3, TLCD2, IL17REL, GNB2, ABI3BP, C1QL4, ATG4D, CSPG5, TRIM35, CHST3, GNA12, COTL1, NOBOX, PAAF1, CEACAM8, DVL1, RGS16, C2orf72, SHISAL1, LY6G6D, PARD3, ZNF442, MOSPD3, CALCRL, EFCC1, HPD, LYPD6, SERPINB1, RBM15, PNN, IRAK1BP1, BDKRB2, BSX, DNAH17, PSMD2, S100A8, GTF2F1, FAT3, MORN1, CCDC136, PGBD5, ZBTB2, ABCA8, EVX1, USP31, KLK9, SLC6A18, BAHCC1, CPEB1, SH3RF3, IGLON5, PITPNA, DNAH6, SASS6, CYP26B1, MEGF6, FAM184B, SEC31B, CLCN1, MEGF11, VSNL1, TNXB, ADO, KCNK13, TSNARE1, CEP295, LDLRAD2, LAMP3, DDAH2, CNGB1, SEMA6A, DECR2, NEK8, LCE2A, BMPR1A, ADCY9, GPX6, FOXH1, RAI1, SLC16A12, ZNF681, ETV6, VSTM4, EPHA6, DTX1, BEST4, MYO7B, CIMAP1D, PRDM11, C1orf21, GATAD2B, KIF19, NODAL, FUCA1, TNRC18, SCNN1A, CLEC16A, FDX2, NPTX2, IL23A, TDRD5, H4C13, CGNL1, PROKR2, ANKRD11, ZNF469, VAT1L, PLEKHF1, HDAC4, SLC45A4, ALLC, ZNF17, ADGRB1, EPPK1, PAQR5, U2SURP, TMEM120B, DEFB125, BRAT1, CLIC1, CSGALNACT2, NPAS1, BTNL2, RAB8B, DNAH7, UVRAG, DGKE, KLHL21, SCD, LRATD1, ZNF212, TCP11L2, NGB, MUC13, NRTN, IGF1R, MOB3A, SLC22A23, ASPSCR1, PRSS1, RPL5, ARSI, ZNF280A, LMX1A, KIF1A, PGS1, WDR70, SDCCAG8, RNGTT, CDHR2, XYLT2, GUCY2D, KLHL14, TMEM192, ACTN4, GDF7, ADAM19, OR5L2, CCDC27, BPIFB3, GRAMD1C, TIAM2, TP53BP1, MMRN2, MARF1, TENM2, CDR2L, NEDD9, XYLT1, IL17RD, METRNL, ZER1, POLRMT, TTC16, COX7B2, MYO16, MRPL23, MTCL1, ARF3, ARL4D, CNIH2, TRIM26, HACD2, FKBP9, TSNAXIP1, PDIA6, GRXCR1, ARPC1B, TBL2, MYT1L, OVCH2, RASGRF2, ZFPM1, COL4A1, NPBWR1, SLC43A1, SLC22A2, TRAPPC12, WNT4, MTHFD1L, RP9, PCSK9, RNF213, ANK2, RPS9, EEF1AKMT1, IQCF6

Column: mmc2.xlsx-Supp_Table_4-Unnamed_14
Caption: Appendix A
Genes (746): MASP1, GSC, LCE2A, RBPJ, KLHL29, PDPN, SCN4A, CPLX2, ABLIM2, CDH22, DUSP5, ALX4, ZNF442, SALL3, MYEF2, FAM20C, C8orf82, PRSS1, SLC30A1, HK2, ST3GAL1, EPPK1, MED24, GRK1, STRA6, ENTREP3, UTS2R, PLXNC1, EFCAB11, ERCC5, CRB2, SH2B2, ETV6, PAX5, TMEM214, PLCB1, DACT2, GRXCR1, NNAT, RP9, CHD5, VAT1L, ISG15, TCF7L1, SLC16A12, CIMAP1D, PLCB3, IFITM10, JAG2, KLC1, KCNMA1, PSMD2, ITGB4, RASGEF1A, SMARCD3, WNT5A, PDE2A, CTXN3, COX7B2, SFRP1, SYNPO2L, VPS41, SGCG, MUC6, PITPNM1, SYNGAP1, EXT2, CD63, NEMF, PACSIN3, IL23A, DLGAP2, PRKCZ, MRPS21, MACROH2A1, LRRC75B, SNTG1, SPDYC, IQCF6, WT1, NOS1, HMGCL, MYO5A, FRMD1, CTDP1, PTPRR, MBP, PDZRN4, SLC25A24, ARRB2, CBY2, VSTM4, GATAD2B, TBL2, NRXN2, ERLIN1, PDP1, ADGRB1, HIGD1B, KCNK15, ANO1, PRDM10, RAB30, EVX1, HMGCLL1, TSACC, SLFN12L, TUBB3, ARRDC3, DVL1, FAT4, NEDD9, FAT3, BAHCC1, AQP1, FDX2, ATF7IP, ABLIM1, ARPC1B, TIFA, MYBBP1A, GATA6, MEST, TJP1, PRX, STARD3, FAM124B, SLC22A2, MBL2, OXGR1, ZNF385C, IKZF3, ZMYM2, SLC6A18, IDE, FAM171A2, DGKD, TNFRSF25, MAL, DEFB136, RASA3, GPHB5, APH1B, CYP26A1, RADIL, SDHAF1, NGDN, IL4I1, PHTF2, ZNF212, CEP295, GDF7, CASZ1, CSTPP1, RNF146, GHSR, TSLIG3A, ETS1, ZFPM1, PTPRN2, F2RL3, BEST4, CAMK2N2, ARSI, EEF1G, DLK1, PCSK2, GSE1, NGB, MRPL23, GNA12, TRAF7, SLC22A23, PHACTR1, LAT2, TMEM88, CCDC136, CILP, DNAJB13, C1orf21, ALKAL1, ARF3, TCP11L2, DUSP4, NSG2, MUC13, EPHB1, SAYSD1, NGF, HDLBP, ADAMTS15, HSD17B13, ALKBH7, MRPL2, ABCB4, PRKAA2, OGFR, OR6B3, PRAG1, UBE2V2, TNRC18, TGFB2, INPP5K, TFG, KCNG2, AGPAT4, PPP1R9A, WDR70, PCDHGA2, FOXB1, FOSL2, PCDHB7, HDDC2, MYO16, AMER2, CLIC1, SRR, ROCK1, TNFSF9, SLC39A5, PILRA, SARM1, LRRN2, NCOR2, TMEM192, BBIP1, DDHD1, FLAD1, LAMC2, MED12L, ARL6IP1, PGBD5, SYT1, ARHGAP39, CHTF8, GLIPR1, SFMBT2, GPR27, TENM2, NUDT6, MTIF3, BCAR1, C10orf71, SMYD3, GNB2, KIFC3, LMX1A, C9orf72, SP7, TUT7, MYT1L, ZER1, CCNT1, CDH4, RGS12, SLC25A26, ARHGDIA, ATXN7L3B, PUM3, LRRC73, OTUB1, EPHA1, CALML3, LDLRAD2, RFLNA, CSPG5, PPP2R5D, VAX1, TRAP1, RSPRY1, PHLDB2, HSPH1, PLGRKT, DEPDC1, PNPLA1, ZC3H4, PITPNM3, RFLNB, PHAX, CPEB1, TNXB, MAGI1, DDAH2, MCCC1, AAMDC, S100A2, DYSF, KCNC1, MRPL37, NEMP2, SLC27A2, RNGTT, CLCN1, BAZ2A, SEMA4D, LY6G6D, GGT7, ABI3BP, C10orf105, EIF4EBP2, SHISA3, COL4A1, C1QL4, TRIM35, PLEKHM2, PCSK9, METTL16, DDC, CDHR2, NODAL, KCNQ2, ALK, PDE4DIP, FEZF2, RNF220, MEGF11, BTNL2, FOLR1, SPATA13, TANK, BRAT1, UBE2J1, CPA1, COL5A1, CAMP, SLC11A2, TFR2, MKRN3, CREBBP, VWA5B1, VSNL1, KCNK13, ANK2, GPR183, RIMBP2, HOXB13, MPEG1, NPBWR1, POLRMT, UVRAG, SGCZ, ZDHHC23, SBNO2, REPS1, SAMD4A, TSPO, RPSA, PTCH1, ELN, PGS1, NEK8, LRATD1, DECR2, FKBP9, S100A8, ZNF681, AHNAK2, GJB4, TTC29, GLMN, ARMC8, COMTD1, CLMB, PTRH1, FAM53A, RPL17, BDKRB2, CEBPA, PNN, TDRD5, MED15, HPD, MARF1, PHF12, KRT18, MAF, XYLT2, PCDHGA4, ABR, SOX6, ARHGEF3, CACNA1I, LYPD6, GTF2F1, WDR25, TP53BP1, COL9A2, IQGAP2, TXNL1, CAT, ADCYAP1R1, METRNL, CCDC33, IBA57, TNFRSF1B, OGG1, KLHL21, GHRL, PHLDA2, SMOC2, GPX6, OPCML, IGLON5, PCDH8, BTG4, SHISA9, ACTN4, TMEM41B, LITAF, CD55, ALLC, CSNK1D, BIRC3, KLHL14, RHO, CXCR4, FOXH1, HIVEP2, SLC35E1, F12, CCDC34, MTCL1, ROR1, TENM4, SLC15A1, EEF1AKMT1, INTS1, WNT4, NLRP11, CCDC124, SLC7A14, SNX18, OAS3, MAST3, TSEN2, MACF1, GRIK4, ST6GAL2, ATP5MK, CYRIA, RPS9, EFCC1, RASL11B, PRR5L, DHX34, ARHGAP45, LRP3, RGS16, PNPLA7, DEFB125, MAPKAPK3, CBFA2T3, ARL4D, ADCY9, GRB10, ZNF496, LNX1, PIP4K2C, HIP1R, GMPPA, RAD54L2, CALN1, PDE12, TTF1, ELK3, RAB11FIP4, MMP15, SPIRE2, WWC1, MMRN2, PRKCA, DTX1, PA2G4, ADI1, STK32B, VSTM5, AGAP1, SLC6A6, COL11A2, TRIM26, MLN, DALRD3, HES1, PAQR7, SOX1, HPCAL1, IL17REL, STX6, KLK9, TTYH3, DNAH6, C17orf107, IRX1, MEAF6, CALHM1, CALCRL, PEX26, G3BP2, NRG3, GABRG2, CD72, CCT6B, CEACAM8, CLEC16A, RPL28, SASS6, PPIL2, BCL11B, CABYR, CKMT2, LHCGR, VEGFC, NRP2, LRP1, BPIFB3, ANKRD11, BCL9, DCTN2, AOAH, CALHM3, PLEKHA2, SH3PXD2A, SKOR1, ATP6V1B2, OR5L2, ARHGEF10L, BMPR1A, TSHZ3, RCCD1, GUCY2D, PROKR2, KLHL22, FXYD2, NRTN, CDK10, RPS15, KRT8, RPS6KA2, FGFR3, LMF1, IGFBP2, PDIA6, TGFBRAP1, RBM38, WFDC1, TRIM15, ADD2, UFM1, PDGFA, GP9, ZP2, PLEKHH3, CSGALNACT2, SLC6A19, ATP11A, RASGRF2, SCNN1A, NPTX2, RBP5, BPGM, GFM1, ADO, ZFHX4, COTL1, IFITM5, TCF3, ZNF469, KIF1A, TAC4, ADCY5, NFKB1, REX1BD, LY6G5C, ARHGEF16, SEMA6B, OXNAD1, CALML4, MSH5, ZNF16, PLEKHF1, DIO3, NMU, H4C13, DNAH7, ERCC6, CACNA2D1, SMIM20, SEC31B, MOSPD3, HOXB6, CYP26C1, NBEA, PLXNA2, MYO7B, CDR2L, PIP5K1C, SEC23IP, CRK, C1QTNF9B, NOBOX, CFAP251, JARID2, TSPYL5, HDHD5, ADAM19, ITPRIP, VARS2, ADGRA1, OLFM2, ADM2, FBXO25, CTH, CIBAR2, KSR1, C2orf72, NFATC2IP, PDE4D, TSNARE1, MSI2, CHD8, ATP2A3, TBC1D1, CIROZ, LDLRAD4, DNAJB6, DLG2, AP3B1, TBX18, SERPINC1, USP31, NPAS1, ATG4D, RFC2, ZNF267, NOTCH4, PRPSAP1, TSNAXIP1, PI4K2A, GFI1, LDB3, CNGB1, PAK6, TIAM2, FERD3L, PPT2, FBF1, TLCD2, RGS20, CAMK2B, SCG5, ELMOD3, GCNT4, KNDC1, FLNB, CD276, LDLRAD1, ACTRT2, NKX6-2, HSPA1B, OVCH2, ZBTB2, ZNF608, SGCB, OPA1, MAU2, ZNF394, ENAH, SLC43A1, AKAP11, MOB3A, ABCA8, STK40, ZNF584, SMARCAD1, OR4C13, ADAP1, UPF1, EPHA6, FOXK1, ANKHD1-EIF4EBP3, CAMSAP1, SPECC1, LRPAP1, FOXL1, IRF2BP2, PITPNA, SHISAL1, EPHX1, EXTL3, IRAK1BP1, PADI6, PIM1, FOXF2, DOP1B, DGKE, MEIOB, ZNF17, ITGB2, UTS2B, BSX, MAP3K13, METTL15, FIBCD1, ZNF280A, QTGAL, IFNL2, TCERG1L, MAD1L1, TSPAN5, CHST3, GAK, RPL5, SERPINB1, SDK1, AGER, NR5A2, ADAMTS2, ELP5, ZC3H7A, NEUROG1, PTX3, SMPD3, LCP2, B3GNT2, SLC45A4, PSORS1C1, ICMT, IRS2, LUZP2, HMGCS2, TAF8, LZTS1, MFSD8, ULK4, PAQR5, TMC8, BEGAIN, SDHB, CYP26B1, HS3ST1, PEMT, SEMA6A, TLNRD1, PARD3, FOXE3, KIF19

Column: mmc2.xlsx-Supp_Table_5-Unnamed_5
Caption: Appendix A
Genes (386): CDH3, TFAP4, MYL6B, NKAIN3, ARID3A, SLC5A1, DYNC2I1, CLIC6, AGFG2, MKX, SMPD3, TEAD3, KIF13B, AMZ1, RSPO1, EOGT, SNX8, RPS6KA2, FZD5, DKK4, HID1, TTLL8, POU3F1, MTA1, TP73, HMX2, RTF2, USP40, TRPM5, ADGRB1, KCTD2, RASSF4, BOK, ANKS1B, ANKRD11, GUCA1A, ZNF142, JAM3, CDKAL1, CIITA, QSER1, CARD18, COL4A1, FAM170B, KIRREL1, CNOT9, BSN, EDAR, TSKU, PIK3CD, LDLR, CPLX1, CATSPER1, COL4A2, GLO1, F12, WDR82, ULK1, S1PR1, EGFL8, GATAD2A, GREB1, FAM167B, ZNF432, RHBDL3, FSTL4, AAK1, SDK2, OPA3, PHETA2, CCK, HOXA4, TMEM184A, RB1, EHD1, PRTN3, TIMM22, ZNF783, CSPG5, GNB2, MYO1E, USP53, LMF1, C8orf58, CTNND2, TENT5C, SLC6A3, ANXA5, BARX2, DNAH17, EPC2, DOCK1, BARX1, S100A5, MCM6, HES1, GREB1L, CRYGN, PXDN, ZNF559, SLC16A14, RFC1, DAB1, TRIO, PFKFB3, EFCAB11, CNIH2, TLR9, CCDC88B, IL18, UNCX, SHISA3, RARS1, FKBP9, SAA4, CAMTA1, UBE2N, LRRC41, GALNT9, CARD11, USPL1, PPIC, COG7, JAK1, OR9Q1, JAG1, IFFO2, AOPEP, SYNJ2, GBX2, TJP3, AIM2, VPS52, C1orf21, GAL3ST2, MARS2, ZNF608, TUBGCP2, BNIP3, RNF220, DHRS7C, TECPR2, PPIB, SERPINA4, ARL4D, TDRD9, S100A10, ATP10A, ACTR3, ARHGEF10, VIPR2, ARFGEF3, OSR1, COX7B2, CLPTM1L, RNF145, PRPH, NUDT8, ZNF766, ROBO1, WDFY3, NHSL1, CAMKMT, LAMB1, MUC2, TGIF2, HRG, PRDM14, FMNL1, PIGZ, CHL1, SIPA1L1, OTUD7A, SELPLG, DHH, RASA3, IPO7, TRIM62, PEBP4, TCHH, MAML3, HDAC4, COL15A1, GNB3, TRIML1, MRGBP, AQP5, COL21A1, WDR70, OR8J3, HSP90AB1, TANGO6, KATNBL1, JAK3, TBC1D8, F10, FBXW4, SART3, BAIAP3, ZNF232, SLC9A1, NEFL, SRSF8, C1QL1, CCND1, SLC4A2, MEX3D, CCDC88C, ACOT7, SPARC, NPAS2, IRF8, ICMT, MEI1, RUBCNL, CCDC85A, KLC2, TASP1, TRA2A, SLC45A4, HLA-DMA, STEAP4, HOXB3, CIART, RBFOX3, TRIM27, PRODH2, PRKCA, ALPK3, NIPAL2, KIFC2, TUBG2, ELFN1, RFTN1, QRFP, KIAA1958, HES5, ABO, MGAT4C, FRMD5, PEX6, ANTXR2, MOB3C, TFAP2C, KLHL29, BRD1, MOB3B, MAN1C1, LYPD6B, FZD9, KIF1B, PFKP, DPF3, TMEM151A, RIN1, CD86, CILP, DMRTA2, SRD5A1, SMAD7, RRP15, QRICH2, ACAT2, A4GALT, TNFRSF10A, COX6A1, SDK1, AGBL3, CCDC57, ARID5B, EEPD1, DIP2C, CEMIP, RPUSD1, MFSD2B, ASIC2, TRAP1, BLVRA, EIF4G3, SMARCA5, FRA10AC1, DPYSL4, FRY, FAM222A, EFHD2, CABIN1, CACNA2D1, CEP250, TXNRD1, ZNF124, MDFI, ENHO, GPR45, SARM1, MMS19, ZNF362, RGL1, SUSD2, INAFM1, RNGTT, RNF26, SNTG2, METAP1D, CCDC117, TNFSF11, NFE2L1, CRYGB, MYO10, DNAH10, SIX4, FAM163A, PKNOX2, TRIM26, FOXL2NB, UNC13A, CCDC63, SBK2, B3GNT7, TAF13, ANKRD52, CACNB1, SKIC2, SCN7A, HCK, SNTG1, GALNT2, TRIM2, TSSC4, VWA3B, DCPS, FLT1, VGLL3, BCL2L10, TRIM58, NCMAP, KIF16B, LGR5, FNDC1, CRABP1, NHERF1, LELP1, SH2D4A, SYNGAP1, BST2, IL2RB, NTM, CYFIP1, TNS3, UBE3A, CFAP74, WTIP, SH3PXD2B, GPRC5B, POC5, PCMT1, PCSK5, OR10C1, RDH12, MGMT, LRIG1, RXRA, UNC5A, TTYH3, COL23A1, ZNF516, MRPS35, NID1, SPTBN2, SUMO3, HEATR3, CITED4, NAV2, UBN2, OCA2, RNF144A, ANK3, CPAP, SMYD2, LCN8, FAM135B, TONSL, PAQR8, MYLIP, RFX8, POU3F2, ZNF793

Column: mmc2.xlsx-Supp_Table_5-Unnamed_8
Caption: Appendix A
Genes (766): KCTD12, DNASE2B, COL23A1, SLC16A14, VNN2, OGFOD2, HSP90AB1, WDFY3, SRD5A1, ARL9, GORAB, IFI6, DHH, RCAN2, ITGA6, BCL11A, ICAM2, KIFC2, MYLIP, COX7B2, PLEKHG5, HS2ST1, NYNRIN, ANXA5, SPDEF, FAM163A, ZNF439, SPRYD7, SCN3A, SEPSECS, IRX4, DNAH17, GPR132, CHST4, LYPD6B, MOB3C, EPC2, ABLIM2, PRX, RFX8, SGCD, PGD, ZBTB9, GREB1L, CCAR2, JAM3, HMX2, OLFM1, NPHP4, RFTN1, ALG10B, SCN7A, ANKRD52, TBX3, SVEP1, DEPDC7, CAMKMT, MFSD2B, GPR45, AOPEP, ROBO1, GBX2, MEX3D, TRIM5, LMNTD1, PFKFB3, DNAH10, CEP250, INSYN2A, CFAP184, EGFL8, ACAT2, CACNA1A, TTLL7, TMEM184A, DEK, GATA2, GALNT2, MYO7A, TRIM7, SLC45A4, EPPK1, TFEB, CACNB2, GREB1, IL18, RUNX3, TCHH, OR10C1, NHERF1, RTF2, HLA-DMA, MTA1, ATP5MC2, ACTL10, ANKRD55, MYO1B, TSEN54, SUMO3, ITGA4, TMEM18, MTUS1, ZBED8L, TRIM27, TNFRSF4, VWA3B, ZNF124, TJP3, SLC22A11, ZNF853, B3GALT4, TMEM151A, USP53, SH2B2, MRPS35, IRF8, ULK2, AMER3, NEFL, HCK, TFAP2C, RNF39, MOBP, LRIG1, TUBD1, SART3, PIGZ, VGLL3, HEATR3, MMS19, PEX6, KIRREL1, TERT, ADTRP, CMIP, CIART, ZDHHC14, FAN1, JRK, AQP5, C1QL1, ARID1B, ZNF516, NSL1, GNB2, NSMAF, UBTD2, CMKLR1, OPA1, CPT1B, SELENON, HRH2, CRYGB, ALS2CL, MAPK7, CARD11, TMEM143, SDK1, ZNF354C, PFKP, TNS3, FLI1, RNF26, FGFRL1, PAM, ARHGEF10, EBF4, UBE2U, ZSCAN25, WDR87, BIN1, CTDP1, PCMT1, PDE4D, TP73, DLGAP2, UBN2, FXYD6-FXYD2, JAK3, HOXB13, P4HA2, OR8J3, APEH, CRABP1, NFE2L2, ZG16, BOK, ZNF557, THAP6, STIM2, IFT81, ZIM2, RAET1E, BMP10, TNFSF11, DAP, KLHL29, USP40, TRUB1, TPO, EDAR, CCND3, CXCR5, FAM170B, ZNF469, AGFG2, FRY, WTIP, PAX6, QRICH2, DCTD, CACNA1C, OCA2, KIF6, RHBDL3, FZD5, ZNF750, ADAM8, BDH1, CYFIP1, AMZ1, TSKU, SHC1, KCNK10, HES5, PRTN3, SC5D, KIAA0319, POU3F2, HOXB3, ALPK3, FRAS1, GPRC5B, KCNQ2, TMEM174, TERF2, HDAC9, LELP1, AGBL3, SRI, SMAD7, CD34, ZNF783, JAK1, ZNF585A, ACTR3, NSG1, ZMYND12, TIMM22, SLC9A1, BARX1, LIPA, MGAT4C, DCLK2, SNTG1, INAFM1, SMPD3, TUBGCP2, APOL3, RGS4, IPO7, UNC13A, RPS6KA2, FLT1, GEN1, OCIAD1, AIM2, SIPA1L1, TANGO6, BRD1, ACOT7, TEX22, DICER1, MAD1L1, ARL4A, FMNL3, RNGTT, COG5, C1orf21, SHTN1, CFAP74, SERTAD3, FAM227B, LRRC41, CDC42, CCKBR, ZFP37, PPIB, ARL4D, INTU, STAT3, OBSCN, ANXA11, ALDH8A1, CITED4, VASP, HTR3A, F12, CNOT9, PSD2, RGL1, MRPS23, ZNF678, RUBCN, PKP1, CLDN5, ANK3, FMNL1, TAF13, COL21A1, EPHB4, SDF2, SNX16, KIF13A, TENT5C, LDLR, ATP10A, ZBTB49, MORN4, TRIM38, PAX2, RREB1, GSE1, DNM3, ITPKA, FZD9, EOGT, CHN2, PLCXD2, PRODH2, TSSC4, RCVRN, LTA, DKK4, PCSK5, CCDC57, CCND1, UNCX, TXNDC5, RGS12, ETFBKMT, ACLY, JAG1, AP4B1, COL15A1, ZNF362, GFRA1, ZNF766, WDR82, LIN52, GDAP2, ABR, ARID5B, ZNF155, TUBG2, GLIS2, CFLAR, ADGRB1, CD83, TRPM5, RFC1, SULT2B1, LRIF1, EIF4G3, RAB5IF, FKBP9, EFEMP1, RRP15, TENM4, ZNF44, EHD1, NIPAL2, TRIO, CDC42EP2, TRIM62, QRFP, MED10, TRAF6, DCAF8, PREX2, STXBP6, PPIC, ASIC4, PTPRM, SFI1, ZNF432, ZNF462, SLC4A8, STRIP2, RILP, ANKRD9, MYO1E, CRHR2, BARX2, NID2, GALNT9, ITPK1, CCDC117, FOXC2, BMF, H2AC18, SBNO2, MSRA, RNF144A, ABO, RORA, ATP6V1H, SERPINA4, GNL1, NTF3, FIP1L1, TSR3, SPIRE1, CAMTA1, LRRC38, GUCA1B, C8orf58, AK5, ZNF608, MCF2L, SMARCD3, RXRA, DDAH2, PSAP, A4GALT, ZNF239, OTUB1, DYNC1H1, RFK, KIAA2012, ARFGEF3, TRIM39, ZNF793, DNAAF5, LMF1, MFAP2, BCL11B, PRKCZ, RASA3, PNKD, CACNA1I, CYP26A1, SLC39A14, NKX6-1, TTC9, ENHO, IFFO2, FIGN, S1PR1, PDE9A, FOXO1, RUBCNL, SIL1, STK39, PIP5KL1, GAS2L1, OR9Q1, HCRTR2, UBE2N, ASIC2, ATOH7, KATNBL1, S100A5, HMGA1, SLC6A20, TEX29, SIVA1, VPS52, B3GNT7, TAF1B, TRIM58, CASP6, TDRD6, ACKR1, RB1, WAPL, ETV1, TMEM230, TNS1, RIN1, ISCU, POLR2D, PKDCC, GHSR, LGR5, POT1, TDRD9, DPYSL4, NHLRC3, LYRM1, POU3F1, ZNF662, CATSPER1, RAB20, USP6, CD164, FAM222A, TCP11L1, NEBL, MAN1C1, SINHCAF, SCYL3, UPF2, POC5, NKAIN3, GET4, SMC1B, H3C7, RPTOR, NFE2L1, TMEM100, NUDT8, ZNF559-ZNF177, CCDC63, TRAP1, LRPPRC, ISL2, MDFI, DLX1, NOM1, EFNA3, AAK1, KIF16B, TRIM2, WRNIP1, SIX4, LGALS8, ARK2N, PRDM14, VSIG10L, MTA2, CEP120, ARL5C, SUSD2, ICMT, MUC2, MTCL1, SNX21, ARHGEF10L, ARID3A, POPDC1, UNC5A, QSER1, FBXW11, BAAT, TINF2, ACTBL2, MYOM2, NHSL1, FBXL8, CCDC85A, SAA4, CLIC6, MAPK14, EFHD2, TIMP3, CTBP2, CARD18, TMEM132E, DPF2, GSTM3, TBC1D8, COX6A1, SLC30A5, CHST15, TAF11, GPM6A, FAM167B, KCTD2, TXNRD1, SNRK, SELPLG, DAB1, HAND2, TSPAN15, SNX8, SHOX2, FAM114A2, PAQR8, TCF7L2, WT1, HRG, RPL14, TMC4, SMAD3, SZRD1, WDR47, ACTR3C, ATF6B, GPCPD1, IL2RB, CDK14, CIITA, AGXT, ZNF611, NTRK1, CDH22, SMYD2, TLR9, BEGAIN, KCNC2, MYL6B, SNTG2, RBPJ, TASP1, EEPD1, ADA, ANKRD11, UBL4B, KRT81, SOX1, FNDC1, ADCY2, PXDN, EN1, ZNF274, SLC25A1, MARS2, PHACTR2, FRA10AC1, GRM4, TEAD3, CCK, RFPL3, CLSTN1, PTGFRN, PKNOX2, IFITM10, WDR41, F10, NR5A2, SYT1, CLEC4A, LDLRAD4, CCNY, DCPS, BCL2L10, TAFA4, MYO10, TSSK6, NTRK3, CPAP, RAD1, DIP2C, HOXC13, NTM, WDTC1, CLPX, CDCA7L, KLC2, PPP1R27, SLC66A2, ZDHHC7, ENGASE, LCN8, ELFN1, CASP10, COL11A2, SBK2, LPXN, SLC5A1, STEAP4, SPARC, H2AZ1, COL4A1, EVX1, NID1, DUOX2, NPAS2, PRDM1, TSC22D2, NTSR2, BCL6, RNF220, ZDHHC11, SALL3, RPS18, IGSF11, ALDH2, MKX, UBE3A, RBFOX3, EFHD1, HID1, MED9, TRIM26, WDR70, DPF3, RIPOR2, RSPO1, OSR1, CD86, FAM135B, TRIML1, RSKR, IL17REL, TTYH3, NAV2, CCDC88C, DYNC2I1, TMEM51, MEI1, EBAG9, CBFA2T3, PROX1, HOMER2, FHL2, ATP2B4, CABIN1, CABCOCO1, TAL1, MTNR1B, WHR1, ZNF142, AFF3, FBXO31, SH2D4A, NDST1, MGMT, MSI2, ADPRH, NEU4, BLCAP, GABBR1, CDH1, SLU7, PHETA2, RPUSD1, BLVRA, SRSF8, INO80, SYNJ2, DMRTA2, PRPH, SHISA3, DHRS7C, EGR3, LBX1, TSN, SPHK1, HES1, DNAJB7, SARM1, RARS1, CDC25A, USPL1, GYPC, CCDC88B, GTF2IRD1, RDH12, SYBU, GLO1, HMGXB4, FRMD5, MN1, HOXA4, PUS1, MRGBP, PRXL2A, TRA2A, ANKS1B, MCM6, RMI2, NCMAP, CDKAL1, SPTBN2

Column: mmc2.xlsx-Supp_Table_9-Unnamed_2
Caption: Appendix A
Genes (5): PRDM1, CHKB, GABBR1, CPT1B, TRIM5
